Paper: PMC11680532
Source: Rummagene, which extracts columns of genes from supplementary tables. Genes are given as human symbols even where the study used another organism, and not in the table's order.

Column: 12672_2024_Article_1731.nxml-Table_1-Correlated_Gene
Genes (20): SRP19, TAF9, YIPF5, UTP15, CAST, ZCCHC10, SLU7, SNX2, TMEM167A, SNX24, ATG10, AP3S1, COMMD10, DCTN4, PHAX, TMEM161B, IK, RIOK2, PGGT1B, PPP2CA

Column: 12672_2024_Article_1731.nxml-Table_2-Correlated_gene
Genes (20): CRTC1, ARHGEF18, LRP3, DGCR2, SUFU, MAMLD1, SGSM2, CAMTA2, KLHL22, BTBD2, CTBP1, WIZ, BCR, MBD3, CX3CL1, SMG6, NUTM2D, SSBP4, TUBA8, NUTM2A
